Paper: PMC12645779
Gene lists read by software from the paper's tables and supplementary files (Rummagene). Names were converted to human gene symbols, whatever the organism studied; row order is not kept.

Column: 13075_2025_Article_3684.nxml-Table_1-Gene_names
Genes (18): CAVIN4 S100A9 ORM1 ALB SERPINA1 KRT1 NSD1 IL11RA TF KRT6B AMBP LGALS3BP PRSS3 HAL ZNF556 RNASE1 NUTF2 UMOD
